Paper: PMC7131947
Gene lists read by software from the paper's tables and supplementary files (Rummagene). Names were converted to human gene symbols, whatever the organism studied; row order is not kept.

Column: JCMM-24-3282.nxml--Downstream_targets
Caption: NSCLC metastasis by indirectly influencing signal pathways transduction via binding with proteins. In Table **2**  Other oncogenic LncRNAs and their target proteins inducing NSCLC metastasisIGF2TDP43PXNY‐Box Binding Protein 1 (YBX1)CDC42
Genes (7): BMI1, ERBB4, FAIM2, HMGB2, MMP9, ZEB1, ZEB2
